Paper: PMC10070495
Source: Rummagene, which extracts columns of genes from supplementary tables. Genes are given as human symbols even where the study used another organism, and not in the table's order.

Column: 41418_2023_1113_MOESM8_ESM.xlsx-A-E_Upstream_regulators-Unnamed_1
Caption: protocols involved either all-trans retinoic acid (RA) treatment for five days (5d-RAI) or a **4**  Supplemental File 4
Genes (379): RUNX3, NF1, MAP3K12, TGFB1I1, BACH1, CREBBP, HTT, APP, SH3TC2, TCF4, BMI1, SCARB1, HSPA5, TGFBR1, DDIT3, AREG, RICTOR, AURKB, NFIA, IL10RA, AURKA, SMO, NKX2-3, CYP1A1, NAE1, TAS1R3, E2F4, CCR2, SATB1, MEF2C, JUNB, RBL2, SREBF1, TRPC4AP, HSPA9, IL4, E2F2, RB1, TERT, MYBL2, ESRRA, PRMT1, CDH11, GH1, EGR2, PPARD, SPI1, HOXC6, MYC, PTPRR, INSR, E2F3, EIF2AK4, TBX5, PTPN1, MRTFB, NUPR1, DBI, MEF2A, TAL1, SMAD7, ZNF768, ACLY, FGF1, IKBKB, MBNL1, MAPK7, E2F1, HEY2, MLX, MBOAT7, EWSR1, CSF2, JARID2, MAP2K5, DNMT3B, KDM1A, TRIM31, SLC13A1, MYOD1, TP73, NCOA3, CBX1, HEY1, LRP1, RORA, TBX2, RETN, NPM1, ANXA7, PPARGC1B, ALDH2, SFRP1, RABL6, CDK19, MAX, FOXO3, AHR, PTN, MEX3A, PAX6, MYD88, HOXA9, HSPB8, USF2, LONP1, APC, UCP1, CD40, TOB1, NFATC3, ADIPOR1, GFI1, PLAG1, PPP3R1, TRPS1, POSTN, DSCAM, SETD2, NKX2-5, GMNN, TRIM2, CKS1B, PCLAF, SCAP, CASP8, SMARCA4, ROCK1, FAT1, PPP3CA, ECM1, KMT2A, ESR1, TLR2, SS18, PDPK1, PRKCA, SUPT16H, HSF2, HNF4A, LIN28B, EIF3E, FAS, MLXIPL, IHH, HOXD8, LATS1, SOST, HAND2, ELOVL5, SOCS3, MMP11, NPR1, TFAP2C, SRA1, SRF, PTBP3, DNMT3A, MYOCD, MITF, NR1H3, MXI1, AGPAT2, TASP1, TP63, PKNOX1, ATG7, MYO6, FOXO4, BMP2, FOXF2, EIF4E, AKT1, PTEN, TBK1, CST5, TGM2, UHRF2, ZEB1, EGF, INSIG1, IFT88, SOX2, TGFBR2, IKZF3, EGFR, SMARCE1, IL1B, ERBB2, CBFB, PDK1, KDM4A, RHO, NFE2L2, ARID1A, EDN1, FOXC2, TWIST2, SIRT1, GCK, MAPK14, ING1, SIGLEC8, LIN28A, ZMPSTE24, ACTL6A, MUC1, PML, PPP3CB, FBXW7, MYCL, CPEB1, CDKN1A, PGF, LMNB1, RASSF1, KLF5, ID3, ATF4, GCG, BAX, LAMTOR1, RFC4, MET, TP53, GATA5, TCF12, CUL3, FLI1, ITGB1, MAP2K6, HSF1, CD40LG, TARBP2, LAS1L, RXRA, STAT4, AR, NR3C1, MDK, SYVN1, SLC6A4, SMAD3, RPTOR, TCF20, IDO1, ATP2B2, PTGER4, HGF, MXD1, CHADL, FASLG, IL6, GLI1, CD3E, FDFT1, EP400, PTGES, MEF2D, TNFRSF9, PAK2, ZBTB18, HNF1B, OSM, ERG, HUWE1, EFNA2, RARA, PDS5B, NLRP3, VHL, CTLA4, LCK, NTRK2, HNF1A, DICER1, MESP2, CDKN2A, MFAP5, WNT11, DSCAML1, CRBN, IL2, GATA6, UPF2, PDGFA, CKAP2L, ZBTB48, IL5, SATB2, LIN9, BARX2, MED13, STEAP3, B2M, TNFSF12, TGFB1, KAT2A, SNAI1, PBRM1, NRAS, TRIB3, FLNA, SMAD2, SKIC2, CCNE1, LAMC1, ZFP91, HSPB1, PRMT5, IKZF1, GATA1, HMGA1, NME1, MRTFA, RORC, ESR2, NUMB, SNAI2, COL6A1, SALL4, SYK, MMP3, TARDBP, CD28, TNFRSF8, PSMD10, HCAR1, IL15, OXT, H2AZ1, PLA2G10, STUB1, CHEK1, CDK1, FNIP1, FGFR2, HDAC1, SREBF2, BRD4, TAFAZZIN, EPCAM, MACROH2A1, MESP1, GATA4, IFNGR1, TGFB3, FOXM1, MFSD2A, MED1, INSIG2, BAHCC1, PTGER2, CEBPB, CIP2A, KDM5B, SERPINE1, PNN, YAP1, JUP, TEAD1, ACSS2, POU5F1, MYCN, CDK9, PHF12, MYOC, DMD, KRAS, EGLN3, SETD1A, ACACB, TRAP1, DYSF, DLK1, CIDEC, KDM4C, PDCD1, SIX1

Column: 41418_2023_1113_MOESM8_ESM.xlsx-A-E_Upstream_regulators-Unnamed_5
Caption: protocols involved either all-trans retinoic acid (RA) treatment for five days (5d-RAI) or a **4**  Supplemental File 4
Genes (325): RFC4, SIX1, BRD2, FIGLA, KDM5A, ASXL1, BMI1, SYK, BMPR1B, IL12B, TGFB1, CXCR3, MED12, CTR9, TNF, LTBP1, KAT5, SCX, PTK2, HSF1, HSPA9, MYOD1, MED13, PDGFRA, TRIB2, C5, TRIM37, ISG15, IFT88, VEGFB, IKBKG, KLF4, NUPR1, IRF4, CCR2, MAOA, RARB, ENG, YY2, CUL3, ANXA1, FGF10, SMARCA4, ROCK1, PARK7, NSUN6, SALL4, MYCN, PKM, AGT, MED13L, GSR, DUX4, TAL1, MAPK1, P2RY14, CXCL12, IQGAP2, ESRRG, PLG, TLR3, ERG, HEY2, ZBTB18, GMNN, PRMT1, CD40, HNF4G, TBXT, HEMK2, DUSP10, DLX1, LTBP4, WNT11, BCOR, MLXIPL, PTPN3, DLK1, IKZF1, ESR1, GDF11, SOX3, SUPT16H, PARPBP, ELOVL3, ERCC4, LMNA, TGFBR2, FOXA2, TFAP2C, MMP11, HIF3A, NR1H4, FGFR2, RORA, IRF3, RARA, NFE2L2, PADI2, CSNK2A1, JARID2, NNMT, KDM1A, TGFBR1, EPCAM, PCDH11Y, IL6ST, USP7, CR1L, SPZ1, IFNGR1, RUNX2, FOXF2, PTHLH, SLC6A4, BNIP3L, HFE, MESP2, SMAD2, MYOG, TRIM2, NCF1, RBM5, SFN, NOTCH3, TXNRD1, MYCL, CALCA, IGFBP2, BMP10, SAV1, PTF1A, PRL, AKT2, PTEN, HIF1A, PKNOX2, GLI1, MAP3K12, ACVR1C, EP300, IL15, MEIS2, EGLN1, PTPRR, GATA6, ROR1, KMT2A, DLL4, ID2, TRPC1, DLX5, CDKN1B, JUNB, GFI1, BMP4, CX3CR1, SPDEF, SETDB1, ARHGAP5, ADAM12, NKX2-3, KRAS, NPPC, CASZ1, KDM3B, LLGL2, LRP6, RUNX3, DTX1, INHA, KDM4A, MAPK14, WNT1, IFNA2, MSI2, PHF12, ANXA2, IL2RG, RARG, GDF2, ALK, CREBBP, MTA1, MAFB, CEBPD, INSIG1, SMARCD3, MKNK1, MEF2C, CTNNB1, ADIPOQ, IFNL1, PPARGC1A, TBX5, EZH2, PIN1, ECM1, NONO, TMPO, GNL3, KLF3, TCF4, PLAG1, PTBP3, TP63, WLS, SEMA7A, ZFP36, IPMK, PRKACA, SETD2, SHH, GPER1, INHBB, IFNA4, PREX1, HSPG2, GSN, ZMPSTE24, TNFAIP8, AURKA, NOTCH2, CCN2, CASP1, PRKAA1, FAT1, ERF, TGFB3, NPM1, BAHCC1, LCN2, SUCNR1, MYOCD, ZEB1, SOX2, PPP3CA, MRTFA, LAMC1, BACH1, CD47, HSP90AA1, FOXC2, SMAD4, KCNJ10, STAG2, ORAI1, IL1RN, EGF, AHR, IRF7, VIM, TRAP1, GSK3B, DLX6, NUCLEOLIN, MANF, COX4I1, HNF1B, NOTCH4, FOXO1, PPARGC1B, ITGA9, FOXP1, FOS, KAT6A, TP73, STAR, SMAD1, MDK, FSTL1, IL1A, FGF8, ADAMTS18, IKBKB, HCAR1, AMH, RASSF1, TRIM24, PPARD, FMR1, STAT4, SOX1, IL10RA, SLC22A5, CTSG, MYO6, PAX9, STK40, LAMA4, ARHGDIG, ZNF507, CRBN, PRDM8, BMPR1A, RELA, TERT, SS18, BRD4, HOXB13, PRMT5, POLR2M, TERF2IP, ARID1A, ABL1, ITGA11, TOPBP1, LONP1, CCNH, SIRT1, DHX36, RLIM, ABCB4, BMP2, FGF2, SOX4, SOX9, LAS1L, MRTFB, HOXA9, SMAD7, MESP1, PAK2, SMAD3, LGR4

Column: 41418_2023_1113_MOESM8_ESM.xlsx-A-E_Upstream_regulators-Unnamed_9
Caption: protocols involved either all-trans retinoic acid (RA) treatment for five days (5d-RAI) or a **4**  Supplemental File 4
Genes (519): PTPN11, RC3H1, TP53BP2, FOXM1, PDPK1, NR4A2, TGFA, NFKB1, CCN2, UCHL1, TNFSF11, ICAM1, CSHL1, ADA, IFNAR1, ATF3, IL3, RASSF6, CSF1, PHF1, ESR2, CALCA, PSMB11, AR, IL6R, SERPINH1, WNT3A, ACE2, PKNOX2, TIMP1, HBB, TP63, TGM2, TWNK, EFNA5, IL24, KDM1A, PLK1, PRKCD, ANXA2, CSF2, SP1, CD40, MYOCD, REL, ELK1, BCL2, TFRC, ZBTB33, IL7, BMI1, PGR, ERBB2, CREBBP, YAP1, ADAM10, SPP1, USF2, NFATC2, IL1B, STAT3, APP, IGF1, CDKN2A, MUC4, F2R, TGFB3, GAS2L3, ELAVL1, TSC2, HMGA1, NUPR1, ITGB2, FBXW7, NOS2, FMR1, ATF2, RHOA, ACTG1, FOS, CBL, MYB, OSM, IRF6, ABCB1, ACVR1B, KEAP1, SRC, LTA, GNAQ, TGFB1, STAT1, BMP4, FOXO4, KLF2, MKNK1, POSTN, FOXO1, DNMT3B, ERG, HTT, SYVN1, PIN1, ASXL2, CHEK2, MRTFB, CDK5, EGF, TWIST1, FBN1, ZFP36, F2, HOXD3, FGF10, RETN, C5, CR1L, NOC2L, IL4, SMAD2, NGF, SPZ1, SCD, H1-2, GMNN, SMARCA2, MEF2C, EPCAM, AURKB, TP73, IL33, HDAC6, LLGL2, CD24, NAMPT, LDB1, JUN, MED1, TLR7, DICER1, MYC, TBX2, MRTFA, ZMPSTE24, RARA, SMAD7, SSRP1, CISH, MMP9, CAMK4, WWTR1, ETS1, PARP1, F10, IFNA2, CSF3, REV1, IGF1R, TIMP3, VEGFA, SETD2, PPP1R15B, TAF4, AGTR1, KDM3A, CAMP, RBL2, FGF2, GATA3, RASSF1, SMURF2, GFI1, AKT1, TPM3, DPP4, FGF7, TLR4, TRIM28, IL1A, EXOSC3, SEMA7A, DACH1, EP300, KLF4, RBPJ, PTH, ETS2, CD40LG, CCND1, BMAL1, ACVR1C, IPMK, ITGAV, TNFSF10, CD44, EIF4E, ANGPT2, MAPK8, NAB2, ITGB6, INS, DNAJB6, BCL2L12, ROR1, RPL22, PCYT1A, EPO, EIF2AK3, FGF8, EDN3, EGFR, NFATC3, EGR1, TREM1, PRKCE, RABL6, NFAT5, SMARCA5, TNFAIP3, IFI16, GNAS, CAV1, BMP7, TEAD1, PLAUR, SRF, TEAD2, STUB1, KAT2A, MAPK14, POU5F1, IRAK3, NCOA3, NPR1, ITGA5, BACH1, TGFB1I1, PRKCB, SFRP1, NOTCH4, BMP2, MITF, TLR3, PAF1, SQSTM1, NME1, TEAD3, SKI, WDR5, CSF1R, HRAS, IGF2, CREB1, SP110, RELA, CX3CL1, MAP2K3, CTSG, JUNB, NOTCH2, GLIS2, PRL, PPP1R13B, MET, SHH, PTPN3, SERPINF1, E2F3, NELFB, ATF6, AGT, UBR5, IRF8, SP3, BRD7, NDRG1, SCUBE3, BRCA1, AQP7, NOG, BMP6, USF1, IRF1, E2F1, INHA, TP53, CXCR4, HIF1A, RBM5, PPP3CA, FGFR1, BCAS2, NR0B2, FST, NCF1, ADAM17, LGALS1, ELF4, CCAR2, TCF7L2, JAG1, HIPK2, ZNF217, TNF, ZEB1, INHBA, ABCB4, MMP14, CNTF, FN1, IL18, SREBF1, FOXF2, CCR2, CHUK, RAF1, GPS2, ACOX1, TOPBP1, SMAD3, GNRH1, P2RY2, KLF5, CDKN1B, HEY2, GSTP1, DDIT3, SIN3A, CD38, DSCAM, NOSTRIN, IL1RN, EPAS1, F2RL1, CAT, CDH1, NRG1, APOE, HDAC5, BAG6, RASSF3, EFNA1, PTTG1, GNE, RB1CC1, NOX4, GDF2, MDM2, TP53INP1, SKIL, IGFBP2, ANLN, AURKA, TRAF3IP2, TERT, BDNF, ARNT, KITLG, POU2F2, IKBKB, ITGB1, MAPK3, STEAP3, SFTPA1, CDC42, VGLL3, EIF2AK2, MAX, ADORA2B, TGFB2, CDX2, LEF1, SPDEF, MEF2D, CXCL12, GRIN3A, IL17A, ETV4, ALOX12, PTGER2, SMAD4, SMARCA4, SEL1L, SSTR2, ZEB2, ALDH2, SUB1, ROCK1, MAP3K1, CHD4, ALOX15, SPTLC2, ZBTB7A, PTK2, MAPK1, QKI, LIF, ACTL6A, IL13, EDN1, MAP2K5, TXNIP, PDGFB, NR4A1, IL5, NPPB, RCOR1, ARHGAP5, CCN1, REST, GPER1, IDO1, SHC1, CST5, TGFBR1, KAT5, F3, UGCG, EIF2AK4, PIK3CG, ITGA9, ADCYAP1, MYD88, ASXL1, RLIM, CCN5, PTAFR, NSUN6, CBX5, SAV1, EFEMP1, BAP1, BTK, MDK, HGF, PPARG, ALB, MED16, DIO2, CEBPA, CD28, COL18A1, MDM4, S1PR3, TWIST2, CTNNB1, PPRC1, WNT1, RBL1, RETNLB, FOSL1, LILRB1, AGER, HOXC8, GJA1, RAC1, KRAS, GH1, MYCN, FOXL2, GNA12, TRIB3, EFNA2, NOTCH1, BSG, CD36, CEBPB, FOSL2, TINCR, MMP1, SYK, FAS, JAK2, PLAG1, AVP, DIO3, IL6, F7, KL, MAP3K5, OGA, BCL6, CREM, NFE2L2, ATF4, IL15, RND3, PRKAA2, VTN, TAC1, NR5A2, CDK19, NEUROG1, VDR, PLG, IL2, IKZF1, KNG1, PTGER4, OLR1, MAP2K1, KCNJ10, GLI1, MAP2K4, ROCK2, TEAD4, PRMT1, ATG7, TCF7L1, PIK3CA, XDH, LEP, MAPK9, NEDD9, SMAD1, IFNG, SLC29A1, LMO2, MYOC

Column: 41418_2023_1113_MOESM8_ESM.xlsx-A-E_Upstream_regulators-Unnamed_13
Caption: protocols involved either all-trans retinoic acid (RA) treatment for five days (5d-RAI) or a **4**  Supplemental File 4
Genes (146): TP73, RB1, TP53, PLK1, DDIT3, REL, SP1, IFI16, ITGB1, HGF, PTPN11, SMARCB1, NPPB, ATF4, SMAD2, PTGS2, STAT5B, KRAS, AURKB, BCL2, EP300, GLI1, TGFB1, APP, TP53INP1, NUPR1, THBS1, AR, ABL1, BCL2L1, CXCL12, CREB1, PKNOX2, IRF8, IFNA2, FOXO3, ETS1, CHEK2, NFKB1, CEBPB, PARP1, GRIN3A, IL13, CTNNB1, IFNG, INS, PSMB11, ACTL6A, ADCYAP1, HIF1A, SLC29A1, CLOCK, CTSG, EGF, SMAD7, IL4, REV1, E2F1, BRD7, MAP2K4, IKZF1, IL1A, EGR2, CCND1, DICER1, TP63, MRTFA, TNF, CEBPA, RASSF6, TREM1, SMAD3, SMARCA4, RAF1, TOPBP1, MAPK3, KLF4, MEF2C, CXCR4, SOCS1, IRF1, IL2, ANXA2, RASSF1, CSF2, GAS2L3, IL7, SMARCA5, ANLN, ATF3, F2, S100A9, INHA, PRKAA1, IL24, MDM4, IL6, OSM, MYOCD, OGA, MED1, RELA, AGT, SATB1, UBR5, TLR7, FOXO4, TP53BP2, BRCA1, ERBB2, IL1B, E2F3, STAT1, GPER1, SMAD4, PRKCD, BCL2L12, PTPRR, EGR1, CDKN2A, FOXL2, PIN1, MAPK8, CDKN1A, MRTFB, CDK19, AHR, ZBTB7A, NRG1, CD36, BMP10, FGF2, STAT5A, PHF1, EIF2AK2, FOXO1, ZBTB33, MAPK1, S100A8, IL18, IL3, IL5, ZMPSTE24, NGF, TNFSF10, CREBBP

Column: 41418_2023_1113_MOESM8_ESM.xlsx-A-E_Upstream_regulators-Unnamed_17
Caption: protocols involved either all-trans retinoic acid (RA) treatment for five days (5d-RAI) or a **4**  Supplemental File 4
Genes (169): ANLN, NEUROG1, IRF8, PHF1, IL3, TNF, IRF7, REV1, RB1, BRD2, INHBA, IFI16, EDN1, EIF4E, IL1A, TNFSF10, PIAS1, IGF1, RASSF1, ATF4, GCG, MED1, TLR4, IRF3, WT1, SPARC, TREM1, F7, BRD7, TP53, NGF, BCAS2, MAPK8, NRAS, GAS2L3, CDKN2A, IL2, IKBKB, AURKB, TFAP4, CSF2, UGCG, ABL1, IL6, FGF7, ETS1, GLI1, ZBTB33, IFNA2, HGF, STAT3, EGR2, TP53INP1, SMAD7, CD40LG, SOCS1, KLF4, NUPR1, E2F1, TLR3, LEP, AR, IL1RN, TGFB1, BMP2, EGR1, APP, STAT5A, TOPBP1, HRAS, BCL6, MDM2, VDR, CDK19, MYCN, PRDM1, RABL6, NEDD9, MYB, MAP2K1, IL18, MMP1, CD40, TP53BP2, NFKB1, CHUK, PRKCD, STAT1, F2, RC3H1, CD36, FGF2, PPP1R13B, EGF, CHEK2, PTPN11, ERBB2, IFNG, BRCA1, TNFRSF13B, SLC29A1, PIM1, ZMPSTE24, EGFR, CCND1, EGR3, SYK, ATF3, RBPJ, CXCR4, FOXO4, FN1, SMAD4, PKNOX2, CTNNB1, TP63, ESR1, IL7, PLK1, HIF1A, CXCL12, FOXO3, EPO, BCL2L12, IL5, PARP1, ADCYAP1, KRAS, ETV5, SP1, ANXA2, MYF6, CREBBP, IL1B, PML, PRKAA2, TP73, RASSF6, BCL2L1, TAL1, RELA, MDM4, SNCA, NOTCH1, FOS, TNFSF11, NR1H4, MAP2K4, AURKA, SMARCB1, SMARCA5, ACTL6A, UBR5, NCOA2, CAT, IL4, MYC, BMI1, IKZF1, AGT, STAT5B, BMP4, JUN, CTSG, NOC2L, DIO3, SRC, OGT, FOXO1

Column: 41418_2023_1113_MOESM6_ESM.xlsx-A_p53_target_co-dependencies-Unnamed_1; 41418_2023_1113_MOESM6_ESM.xlsx-B_p53_target_Spearman_FDR-Unnamed_1
Caption: in normal tissues. The Genotype-Tissue Expression (GTEx) dataset employed here contains expression data from **2**  Supplemental File 2
Genes (96): DGKA, GPR87, ANXA4, FBXO22, BAX, AMZ2, SERTAD1, CSNK1G1, PPM1D, RNF19B, KLHL30, PLK3, BTG2, PHLDA3, INKA2, TP53I3, ADIRF, PTP4A1, ISCU, SESN1, ETV7, NADSYN1, INPP1, ZMAT3, CDIP1, RAP2B, SUSD6, KLHDC7A, CD82, TMEM68, EPS8L2, TIGAR, ZNF79, PRDM1, LIF, TMEM63B, PHPT1, FAS, ATF3, PANK1, CEL, KANK3, TRIAP1, IKBIP, PLK2, TGFA, TP53INP1, BLCAP, PRKAB1, PSTPIP2, SERPINE1, MIMS2, PARD6G, BLOC1S2, GDF15, FHL2, PNPO, FDXR, PGF, MDM2, DCP1B, GRIN2C, DUSP14, CDC42SE1, DNAI3, EFNB1, DDIT4, LRP1, TSKU, GADD45A, NUPR1, CCNG1, SESN2, ACER2, SULF2, CMBL, APOBEC3C, DDB2, ASCC3, RRM2B, NINJ1, ZNF561, XPC, RPS27L, CDKN1A, ABCA12, ZNF337, POLH, ZNF385A, ANKRA2, TRAF4, TNFRSF10B, DRAM1, APOBEC3H, PRKX, HES2

Column: 41418_2023_1113_MOESM5_ESM.xlsx-A_GTEx_p53_target_expression-Unnamed_1
Caption: human normal tissues and cancer cell lines. We focused on a set of high-confidence **1**  Supplemental File 1
Genes (99): CYFIP2, ATF3, KLHL30, PSTPIP2, BBC3, ZNF385A, TP53I3, FAS, TRIAP1, ANXA4, SERPINE1, CEL, FBXO22, TP53INP1, LIF, BTG2, DDIT4, HES2, NINJ1, PLK3, RAP2B, PTP4A1, FDXR, PRDM1, CDIP1, AMZ2, ZNF79, BAX, RPS27L, TNFRSF10B, TGFA, GPR87, KANK3, TRAF4, SULF2, BLOC1S2, CSNK1G1, CMBL, ANKRA2, GADD45A, PNPO, LRP1, KLHDC7A, TMEM68, GDF15, DCP1B, IKBIP, ZMAT3, ZNF561, DDB2, PHPT1, EI24, PANK1, CDKN1A, NUPR1, PLK2, TMEM63B, ZNF337, EFNB1, ACER2, ISCU, CDC42SE1, PARD6G, CCNG1, APOBEC3H, TSKU, PGF, APOBEC3C, MDM2, SUSD6, FHL2, DNAI3, PRKX, INPP1, TIGAR, MIMS2, DUSP14, DGKA, SERTAD1, BLCAP, PRKAB1, NADSYN1, RRM2B, ABCA12, CD82, SESN1, SESN2, PHLDA3, ASCC3, PPM1D, ETV7, CYSRT1, ADIRF, EPS8L2, RNF19B, XPC, DRAM1, POLH, GRIN2C

Column: 41418_2023_1113_MOESM5_ESM.xlsx-B_DepMap_p53_target_expression-Unnamed_1
Caption: human normal tissues and cancer cell lines. We focused on a set of high-confidence **1**  Supplemental File 1
Genes (100): ABCA12, CD82, KLHL30, MDM2, ACER2, GRIN2C, CYSRT1, FBXO22, APOBEC3H, APOBEC3C, DNAI3, BTG2, ATF3, DGKA, INKA2, POLH, TGFA, ZNF561, GADD45A, INPP1, PGF, ZMAT3, CMBL, FDXR, ANXA4, TIGAR, ZNF79, PHPT1, LRP1, TP53I3, PANK1, FAS, TRAF4, PPM1D, PLK3, SESN2, NADSYN1, CDC42SE1, SUSD6, RPS27L, NUPR1, AMZ2, CDKN1A, CDIP1, DRAM1, EPS8L2, ZNF337, TSKU, ETV7, PLK2, PTP4A1, PHLDA3, BAX, DUSP14, NINJ1, GPR87, ASCC3, EFNB1, SULF2, PARD6G, TMEM63B, TMEM68, SERPINE1, CYFIP2, MIMS2, CEL, BBC3, BLOC1S2, IKBIP, DDB2, FHL2, ZNF385A, HES2, PNPO, LIF, EI24, CCNG1, TRIAP1, PRDM1, BLCAP, XPC, DCP1B, RNF19B, TNFRSF10B, PSTPIP2, RRM2B, KANK3, PRKAB1, DDIT4, RAP2B, ISCU, KLHDC7A, GDF15, SERTAD1, CSNK1G1, PRKX, ANKRA2, ADIRF, SESN1, TP53INP1

Column: 41418_2023_1113_MOESM9_ESM.xlsx-5d-RAI_GSK-Gene_name; 41418_2023_1113_MOESM9_ESM.xlsx-5d-RAI_GSK-hgnc_id
Caption: IPA using a hypergeometric test. See also Figure S2 and Supplemental Files 3 and **4**  Supplemental File 5
Genes (1233): ZSCAN12, PALM3, PFKFB3, MDFIC, SLC15A3, ATP9A, FTH1, ATP6V0E1, CGA, GATA6, PRICKLE2, ATP2C1, CBFA2T2, TMEM169, GPRIN3, ADAM22, ATP2B1, NRK, EZH2, EFNB1, LPL, KIF5A, DRP2, GLIPR2, TCF7L2, NFYA, COL3A1, SHD, PRSS35, RGS5, FZD2, GK, OBSL1, PMP22, KLF3, TENT5B, TCIRG1, MEST, SOSTDC1, RCSD1, FBXL16, EPHA6, PTPRJ, FCHSD2, ST6GALNAC3, GABRE, ZFYVE16, SOX3, ADGRG6, HTATIP2, OSMR, STK40, FRMD3, TBC1D9, TIPARP, SLFN11, PCDH18, ORAI3, COL16A1, DLG5, RAB11FIP4, CSRNP3, SSBP3, MSMO1, HMGA2, ZNF618, SNTG2, TMEM178A, CYSLTR2, CACNA1H, TUBB4A, PBXIP1, RNF144B, CHRNB4, CYP24A1, OSBPL10, WDR17, RTN4RL2, RPL23A, NAP1L2, PCSK5, ATP2A3, EPS8, PLA2G2A, PDLIM7, CYP11A1, MMD, PDE10A, ATAD5, ADISSP, APBA2, MTMR7, INHBA, REEP6, PHF6, HDAC4, SUCLG2, RELN, FHL1, CTXN1, MAGEA4, LPIN1, ZNF335, NDRG4, ATP11B, COL4A5, CYP26B1, ZNF512B, PKD1, EFEMP1, PCDHGB6, PLEKHA7, ITM2C, KIAA0232, CCDC80, TNC, HS6ST2, ZBTB16, TAB3, ASTN2, SPTSSA, COBL, ITPRID2, ATP6V0A4, SCN4A, KCNN4, NBPF20, SCN3B, LRFN5, ESPNL, PPP1R7, IFIT5, ZIC3, SEMA3D, RAB17, TFCP2L1, SDK1, RABL2B, PLAGL1, KLHL29, LGALS3BP, TMEM132E, ETV5, TPD52L1, TTYH3, CALCR, TP53BP1, ITPRIP, CTIF, ASPH, LRFN1, EZR, SH3GL3, DUSP8, ABCC10, ANO6, LRRC32, TIMELESS, DGKD, BAMBI, FARP1, PAPPA, DSP, ST6GALNAC4, MAML2, MSI2, CORO1A, MMP9, HTR1E, STK10, PTGES, CDS1, MYC, TLE5, IFT81, INTS6L, NBPF9, SLC38A4, SEMA3A, DCX, DIRAS2, RAB3IL1, CDYL, DENND5A, PSD4, EEFSEC, ELF2, RFX6, ZFHX3, FRMD4B, TMOD2, MAP3K20, FOXO4, SLC7A3, SORT1, PHTF1, FLVCR2, BMP1, SEC16A, NSG1, DPYSL5, RFLNB, CACHD1, ADAMTS19, DAZL, LNX1, CUEDC1, TRPM7, BNIP3L, KIF5C, CDKN1A, TMX4, NBEAL2, MRPS35, DMWD, IGFBP2, PRICKLE1, LMCD1, APCDD1, ANOS1, PAPLN, WNT7A, LOXL2, TP53I11, FAR2, GNG4, PCNX4, GRB7, BICD1, MYLK3, RIMS2, SCYL3, SYDE1, BAHD1, GDPD2, TCF7L1, RASSF9, PGF, INSIG1, NEURL1, SVIP, TUBB6, ANKRD1, SIPA1L1, ARHGAP18, MAP2K3, NEDD4L, TP53INP2, ACADL, TRIM55, NOX4, PGBD5, PROM1, SCN5A, ADGRA2, SGK1, GLRX2, L1CAM, RNF167, MCHR1, ITGA2, CERK, TCF15, F2RL2, COL26A1, SOCS3, CDIP1, KMT2B, UBL4B, PLAAT3, PID1, ADAMTS20, DPYSL4, AFF3, AFF1, PIP4K2A, SPATS2, YAF2, TAP2, COL4A2, LIX1, ZKSCAN8, PALM2AKAP2, RNF24, EPDR1, CUL1, PRKCG, PLXNB1, EPC1, HNMT, SSX2IP, TRIB2, SLCO2A1, APCDD1L, GRHL3, TLCD3A, ATXN7, ZNF318, CAT, KIF26B, LPGAT1, IGDCC4, UGT3A1, PACSIN3, ARHGAP32, E2F7, GPR87, MAFF, ATP6V1B2, KLF12, SPON1, LPAR3, LYPD1, DDIT4L, ST6GAL2, RBM26, BRSK2, BMPER, CCBE1, AKAP5, PM20D2, OBSCN, COL6A3, NHERF1, SPRED1, LRP1B, FKBP9, PFKFB4, BCL7C, TPRA1, PRIMA1, FAM43A, EML5, PRKD3, ZNF385C, MAD2L2, ACAT2, PCDH11Y, CDC6, TGFB1I1, SLX4, E2F5, FSCN2, JPH2, PRPS2, STAC, DRD4, PPP2R5A, TINAGL1, CNTNAP2, MMP2, HOXC4, FADS3, ABCA1, NBPF8, BTBD3, TXNIP, ACOXL, S100A14, B3GALT1, DPYSL3, LIG1, PKDCC, PLCB4, RUNX1, PTK7, TP63, STRIP1, SLC47A1, PDK1, CERCAM, NFIB, DIAPH2, ITGA1, ZNF219, FILIP1L, FAM168B, EDN1, MICAL1, DOK5, MYO9B, SOX9, LPAR6, TUSC3, MFAP3L, MAN2B2, G0S2, MLXIPL, RESF1, GPRIN2, HACD4, PHLDA3, DCDC2, AMD1, MAN2A1, SPNS2, PTPN21, CDH11, SHROOM3, PRKCZ, NPAS3, ABCA4, PRKCB, SOBP, CCL26, NRP2, CDIN1, PCSK9, ANKRD53, PLOD1, LTBP3, STT3B, HUNK, TAP1, ADGRG1, NIN, SH2D4A, ITGB6, PPFIA4, LMO4, NEK6, ISX, COL1A1, LIFR, COL22A1, LRRC4C, GLB1L2, FZR1, ESPN, SIK3, TACC1, ITIH5, CACNA1E, P3H4, PIK3CD, HSPG2, LDLRAD3, OXCT1, SLC6A6, HLA-B, DPY19L1, PHLDB2, DOCK8, ATF2, CARMIL2, EPHA2, SCG3, CARM1, PTPN5, RGS4, ATOH8, STK17A, UAP1L1, TIMP2, LPIN2, GYS1, GRK5, MUC4, GPRC5A, RUFY3, NPFFR2, CRY1, SCMH1, PCLAF, CNKSR3, ARMCX1, CYP26A1, GDNF, SHB, POGLUT3, ERMP1, STS, MID2, KCNC4, PKIB, ASAP1, ACSF2, FBXO2, KRT18, DTX2, HOXB5, MT-ND2, CBX1, NBPF15, NYNRIN, FEZ1, CRABP2, FABP3, ZNF844, CLK3, SFMBT2, C1orf226, CACNA1C, GUCY1A2, TYMS, GALNT11, CAVIN1, LAMP5, YPEL2, PCDHGB7, GPD1L, PROS1, CDK5R1, RIMOC1, TRIM2, ZEB2, PLCB1, COL25A1, CREB3L1, PHC2, MBP, CSF1, PER2, KIAA0040, TRIML2, DKK3, HMCN1, RGS2, IL6R, VEGFA, BCOR, ZNF521, CNTLN, LAMC1, HEBP1, SUDS3, PLXNA4, PIGG, ADGRV1, SLCO4C1, HHAT, NIPAL1, GATM, BHLHE40, SPARC, SCNN1A, TTPA, SC5D, DDR2, TIFA, PDLIM1, NACAD, BIN1, ZFHX4, CLPTM1L, SPMIP4, B3GALNT1, IGFBP3, PDPN, FBXL14, HLA-A, SDC1, TMEM229A, WNT9B, TNFRSF10A, ARLN, SPIRE1, SLC35G1, SHISA2, FERMT1, KIZ, TTYH2, PGM5, SLC43A1, FUT8, EDAR, FNDC3A, FAT3, PCK2, ARRDC4, SMAD3, CACNA1D, S100A16, TMED1, ANGPT2, THRB, SH2D5, DCAF4, ZNF503, NATD1, YBX2, CALB2, CASD1, RAI1, FGD5, KCNC3, C19orf33, ROBO2, MORC4, C1orf21, CD24, PPM1J, STRA6, CASZ1, CEP68, PIK3R5, SEPTIN4, FDFT1, ODF2, SULF2, IDH1, PDZRN3, C5, C1QTNF12, NPAS1, LRATD2, PDHB, SASH1, UNC5B, CASK, AFAP1L2, IGF2, PLD1, ENTREP1, CACNA2D2, CABYR, PLCB2, AMPD2, NKD1, HAND2, ZCCHC24, ZNF423, SLC7A6, TRAPPC6B, SYTL5, EPAS1, MAPKBP1, KNDC1, KCNK5, GREB1L, ISYNA1, CD302, ADGRA3, UHRF1, RIPPLY3, NET1, SELENON, PLEKHG1, ZNF160, ARHGAP23, PCDH17, PLEKHH1, OLFML3, KITLG, LINGO1, DNAJC1, BLVRA, SLC8B1, COLGALT1, PITX2, MAP2, OLFML2A, RIPOR2, KIRREL1, ERVFRD-1, VWA2, ACTA2, TNFAIP8, S100A3, PHYH, MLH3, ASXL3, P4HA1, NSD2, NELFCD, NUDT11, RAB38, C3orf18, GAS2, IGFBP4, ABI2, INTS10, GABARAPL1, MMP24, LDHA, HOXB7, TBL1Y, ZNF90, SFXN3, IQGAP2, ARSB, ZNF469, ZAP70, NUP210, RAB15, ERBIN, ASS1, SAMD4A, PADI3, SPATS2L, ZDHHC21, PARP14, CYP2S1, ST3GAL6, INSYN1, HRK, LAMB1, TMEM200A, TSPAN17, MARCHF3, GOT1, TRNP1, ELK3, SYT16, ANTXR1, CDC7, MSL1, SLC27A6, HS3ST1, HCAR2, TMEM131L, HMOX2, SEMA4A, RAI2, GPR161, ST8SIA6, SLC1A3, DENND1A, DIO3, SOWAHA, PCLO, SOCS7, SH3BP4, TCTA, IL17RD, ADAMTS5, SOX6, EPHX1, COL14A1, NNMT, CDH7, B4GALNT3, TMEM121B, PCDH9, FABP7, SLC25A17, DMD, SLC4A4, MTCL2, SPRY1, GABRB2, NRXN1, EPHB1, EGFR, SLC6A15, ARMCX3, CARHSP1, SLC45A1, EPHA7, PSMB8, CLSTN2, HAPLN1, IFT54, SPRY2, TSHZ2, DCLK2, TTC28, SNCAIP, CACNG7, HOXA5, TMCC1, SP3, TGFA, FAM184A, PRRT4, BMAL1, VGLL4, STX1B, KNTC1, RNF175, RTL5, KCNK12, BLVRB, AGPAT3, ADAMTS18, CRYM, ST3GAL1, FOXI3, WNT3, SOCS1, CUX2, HOXA4, SLC19A3, PRTG, PPIC, MAP3K6, ACAA2, CHRNA3, TWIST1, KCNH7, VIM, GPX7, PLPP1, FAM168A, FGFR3, LY6E, LCLAT1, BTG2, HIVEP1, PARVB, CABIN1, ZNF280B, TCEAL2, FREM2, PMEL, MAP3K1, PALM, PROM2, TRIM24, TTC7A, COL4A6, BMERB1, DOCK4, HOMER2, C8orf58, GAS6, KRT80, ZNF296, LMO1, ACTA1, ST14, RNF125, LMNB2, PRNP, AREL1, TES, SV2A, PAQR5, CD70, HPSE, PLPPR5, APOL2, PITPNC1, ADAMTS12, CDX1, WNT5B, PAM, SINHCAF, AQP3, GNAO1, NFASC, MT-ATP6, TJP3, PRSS23, PRDM10, NCOA7, SOWAHC, ELOVL5, CHCHD10, NKX2-6, LRRN4, MAOA, DCAF4L1, YTHDF1, ONECUT2, SUN1, MAPK12, CCDC69, GEMIN7, DHX40, NAB1, ASPNAT, TM9SF1, DHPS, CRIP1, LAMA5, PLPP2, PAICS, COL27A1, TMC6, MCM3AP, NDRG1, HOXB8, NELL1, KRT23, HINT3, CEBPA, TRIM38, CDH24, APOC1, RUNX1T1, RBM33, GADL1, TNFSF9, GUCY1A1, MACROH2A2, CYRIA, CHRD, KLHL4, CACNG4, UPK2, ENC1, TFPI2, CNTN4, CRAT, MPZL2, CREG1, RSPO4, PWWP3B, NUDT4, ARHGAP31, CPXM1, MECP2, SHROOM4, ITGAV, ANXA6, SUCO, TLCD2, CRMP1, CEP250, NPPB, RBM38, MYOCD, LEF1, MN1, AP1S2, ORAI2, RALB, COL13A1, ASAP3, MANBA, HYPK, PPP2R2B, KLF13, RNF217, PLK2, RASGRF1, HOXB6, ZBTB46, FGD3, FMNL2, CLIP3, SOX10, ATAD3C, PEX12, ENDOD1, STEAP3, SNX14, RPS6KA3, PLCXD3, SLC22A31, ADAMTS1, RND3, SRPX2, SLC1A6, LYNX1, RILPL2, SMIM3, AMER2, SMOC2, DDAH2, ETV1, JUND, ENPEP, TIAM2, COL11A1, LGALS1, DIRAS1, CAST, ANKRD33B, IL13RA1, ISM1, KCNE5, ARHGAP24, SEMA5B, ELF3, ABTB1, REV3L, CLU, GASK1B, EPHA4, TMEM198, NMRK2, PPM1N, COL9A2, MTA3, SPIN1, VWA5A, AKR1A1, DIPK2A, DCP1A, NIPA1, AMOTL1, SRGAP2, NREP, POLG, SEMA3C, RAB36, ABTB2, JUP, RASD2, SEMA4B, FOXA3, SLC25A43, GRB10, KBTBD8, GBGT1, CCDC169, ANXA4, PIP4K2B, BRIP1, RPP25, KCTD1, FRY, BARX2, ITGA9, SULF1, SLC8A1, EMILIN2, DIO2, NOG, LRIG3, DST, KIF21B, GPR27, CCDC74A, GAREM2, NMNAT2, CUX1, TCF21, CDK5RAP3, TRMT9B, ST8SIA3, FHOD3, FNDC3B, WNT5A, CTDSPL, THOP1, AUTS2, GNAI1, NEMP2, PIM1, TMT1A, NECTIN1, UPP1, TRPM3, CPZ, PCDH7, CPNE2, CPNE9, EMC10, ANO4, SPEG, TENM2, LYPD6, NEFL, MSX1, RADIL, RASA1, CD22, RGS16, JAM3, USP34, RALGDS, PRKAR2B, SORBS1, DYNC2I1, PLEKHG3, LRP4, ANKFY1, CNOT6, SEMA3E, TMTC4, CRYL1, TXNDC5, DHRS13, GFRA3, TNFRSF10C, KLHL9, AHI1, LYPD6B, RASGRP1, NAP1L3, ULK2, ARHGAP28, LMNA, CTSV, AMOTL2, NALF1, PRLR, CARD10, OAT, COL2A1, SLC1A4, CNR1, JPH1, NABP1, CEMIP, CCKBR, TMEM123, MBNL1, MBNL2, MIMS2, MASP1, SLC12A4, VAT1L, ACSS1, HDGF, TNFRSF19, ATP2B4, PIK3R1, TFPI, S100A10, VGF, CD9, MAT1A, RHOF, MT-ND4, PAQR8, RNF145, TANC1, SVEP1, FAM114A1, COL6A6, MLLT3, GLI3, BACE2, CXCL12, CNKSR2, MCM9, SLC22A23, ADGRG2, MEF2C, SPTBN1, BNC2, PCDHGC3, DUSP4, FRAT2, H1-0, BOC, ACBD7, LHX1, P3H1, SLC7A2, SLC2A1, ALX3, L1TD1, SAMD3, TRIO, FOXO1, POLE, ECHDC3, FANCI, COL12A1, AACS, GPRC5C, C1orf198, STK33, DENND2B, GMDS, UPK3B, GOSR2, TMEM64, TNFSF8, AOC3, STK36, TRIM45, ANKRD6, MARCHF9, ADAM23, C6orf141, RARRES2, FAM20B, TUT4, CLDN19, TSKU, BMP2, XYLT1, OVOL1, FBXL17, FJX1, PARP8, COL4A1, WTIP, CCDC93, PPARGC1A, PRKAG1, TMEFF2, NME4, FXYD5, SAMD11, PDE3A, TDRD7, EMILIN1, GYG1, PKD1L2, CINP, SLC36A4, RAPGEF3, PPM1E, KDM6A, HSPB8, HOXB1, KCNMB4, GDF6, CDKN2B, ZC3HAV1L, PATL1, SRRM3, PLAAT5, SFRP4, CDH20, VTCN1, CTSH, MDH2, SYT10, PDLIM3, FAM107B, MSRB3, WDR86, IGSF3, GXYLT1, UBE2J1, NIPAL4, ADGRL2, NETO2, PIK3C2G, TMCC3, PAMR1, TMEM63C, ICA1, SAT1, APRT, FBXL7, HOXC5, TBX3, CRISPLD1, PKP1, TTC9, METTL27, NTPCR, KCTD20, CACNA1G
